Gene lists read by software from the paper's tables and supplementary files (Rummagene). Names were converted to human gene symbols, whatever the organism studied; row order is not kept.

Genes (13): ANG, CSF3, EGF, FGF2, HGF, IGF1, MMP2, MMP9, PDGFA, PGF, PTGS2, TGFA, VEGFA
Column: 1471-2407-12-439.nxml--Gene_symbol
Caption: except PDGF-A were again down-regulated in group F when compared with group E (Table **1**)  The consecutive changes ofsome pro-angiogenic factors inthe first and re-initiatedIFN-α treatment courseANGCSF3EGFFGF2HGFIGF1IL-8MMP2MMP9PDGFAPGFPTGS2TGFATNGVEGF

Paper: PMC3517454
